Paper: PMC3202613
Gene lists read by software from the paper's tables and supplementary files (Rummagene). Names were converted to human gene symbols, whatever the organism studied; row order is not kept.

Column: v1.xml-Table_1-Gene
Genes (15): BGN, COL1A2, FST, GPI, HTRA1, LOXL1, LTBP4, P4HA1, PAM, PDIA5, PDPN, PLIN2, PTGS2, SERPINE2, SULF1

Column: v1.xml-Table_2-Gene_Symbol
Genes (7): FST, GAPDH, GPI, HTRA1, PDPN, PLIN2, SULF1
